Paper: PMC12338771
Gene lists read by software from the paper's tables and supplementary files (Rummagene). Names were converted to human gene symbols, whatever the organism studied; row order is not kept.

Column: pcbi.1013325.s009.xlsx-Sheet1-mIHC_panel
Genes (13): CCR2, CD163, CD274, CD68, CD8A, EOMES, FOXP3, ITGAM, ITGAX, LAMP3, PTPRC, SIGLEC1, TBX21
